Paper: PMC5050583
Source: Rummagene, which extracts columns of genes from supplementary tables. Genes are given as human symbols even where the study used another organism, and not in the table's order.

Column: 12881_2016_Article_333.nxml--Gene
Caption: selected based on the results from our GWLS in combination with SNPs associated to T**1**  SNPs showing association to TID or AITD in the family material from northern SwedenPTPN22CD247HLA-DRB1INSIFIH1CTLA4C12orf30
Genes (7): PTPN22, INS, HLA-DRB1, CD247, NAA25, IFIH1, CTLA4
